Paper: PMC5148851
Gene lists read by software from the paper's tables and supplementary files (Rummagene). Names were converted to human gene symbols, whatever the organism studied; row order is not kept.

Column: 13287_2016_446_MOESM1_ESM.docx-0-Supplementary_Table_1_Primer_sequences_for_RT-qPCR
Genes (16): TBX5 TNNT2 KLF2 SOX1 HCN1 POU5F1 MIXL1 RYR2 LIN28A SOX2 NKX2-5 AFP SLC2A2 MEF2C TBXT GATA4
